Source: Rummagene, which extracts columns of genes from supplementary tables. Genes are given as human symbols even where the study used another organism, and not in the table's order.

Genes (8): AHR AVP BCL2 FGF9 GDF11 ID3 SATB1 SMAD3
Column: pone.0042253.s003.doc-0-Gene
Caption: CGTCAAAGGTGGAGGAGTGG. Primers of quantitative RT-PCR for validating the results of Microarray were listed in **Table S1**  Primers of quantitative RT-PCR for validating the results of Microarray analysis.(DOC)  Click here for additional data file

Paper: PMC3408486
